Paper: PMC8487210
Gene lists read by software from the paper's tables and supplementary files (Rummagene). Names were converted to human gene symbols, whatever the organism studied; row order is not kept.

Column: jitc-2021-002472supp001.xlsx-S3_PBMC_Flow_Ab_specs-Table_S3_PBMC_flow_cytometry_antibody_details
Genes (11): IL7R CD8A CD4 LAG3 CD14 NCAM1 CD19 HAVCR2 CD69 CCR7 TFRC

Column: jitc-2021-002472supp001.xlsx-S8_Diff_gene_expr_X_BOR-Table_S8_Differential_gene_expression_by_clinical_response_PD_vs_SD_PR_cut-off_at_P-value_0_05
Genes (73): LYN ITGA5 MYD88 CTSG HDAC3 CXCL12 FYN PRAME IFIT2 XCL2 RAG1 CCL16 FN1 ZNF346 CD59 HSD11B1 CT45A1 SSX1 BIRC5 CD8B ELK1 ULBP2 IL36R AKT3 MAGEA12 HAMP TNFSF14 NLRC5 SAA1 TLR6 DEFB1 PNMA1 CD7 C7 FADD MAGEC2 MASP2 CD58 NOS2 ITGAE C3 PTGDR2 IL19 C8A AMBP MASP1 C1R NEFL C8B CSF1 THY1 HLA-B IL15 CD14 IL11 SERPING1 COLEC12 MAGEA3 ENG LBP CHIT1 GZMK TGFB2 IL13RA2 THBS1 CCL14 IL12A NFATC2 PDGFRB MBL2 GZMM KIR3DL1 SSX4

Column: jitc-2021-002472supp001.xlsx-S9_Diff_gene_expr_X_PDL1-Table_S9_Differential_gene_expression_by_PD-L1_CPS_1_vs_1_cut-off_at_P-value_0_05
Genes (66): IFI35 SPP1 AXL CD164 LILRB2 CXCL9 CTSL NT5E CCL14 CCL19 CCL8 LILRA4 CD1C IL23A GNLY REPS1 PSMB9 MAGEC2 CMA1 MAVS CD207 CD36 CD80 GZMB GZMH F13A1 RIGI CD1E MAGEC1 ARG2 KLRK1 TAP1 IL22 IL22RA1 PASD1 KLRC2 C7 MAPK3 PTGDR2 IRF1 ATG7 MICB FLT3 PLAUR PDGFC MAGEA12 CCL21 LAG3 FCER1A MAGEA3 CD274 IFITM2 MAP3K1 IDO1 TNFSF18 S100B CCL7 PPBP CTSG CXCL10 IL1R1 SPA17 CLEC4C CX3CR1 CD70 CAMP

Column: jitc-2021-002472supp001.xlsx-S10_GSEA_Cytotoxicity-Table_S10_Gene_set_enrichment_analysis_result_Cytotoxicity
Genes (7): GNLY GZMB GZMH GZMM GZMA GZMK PRF1
